Paper: PMC12350426 (part 2 of 2)
Gene lists read by software from the paper's tables and supplementary files (Rummagene). Names were converted to human gene symbols, whatever the organism studied; row order is not kept.

Column: 210_2025_3925_MOESM3_ESM.xlsx-Sheet1-Targets
Genes (352): A2M, ABL1, ACTB, ACTN4, ADIPOQ, AFP, AGRN, AGT, AGTR1, AHI1, AHSG, AKT1, AKT3, ALB, ALOX5, APOA1, APOB, APOE, APOH, ARHGDIA, ARL13B, ASAH1, ATM, B2M, BAP1, BARD1, BBS1, BBS2, BBS4, BBS5, BBS7, BBS9, BMP4, BRCA1, BRCA2, C3, C4A, CASP10, CASP8, CC2D2A, CCL2, CCND1, CCND2, CCNH, CD2, CD2AP, CD4, CD40, CD40LG, CD46, CD79A, CD80, CDC42, CDK4, CDKN1A, CDKN1B, CDKN1C, CDKN2A, CEP290, CETP, CFB, CFH, CFHR1, CFI, CFL1, CFTR, CHD4, CLU, COL1A1, COL1A2, COL4A1, COL4A2, COL4A3, COL5A1, COX10, COX15, CP, CREBBP, CRP, CSF3, CTLA4, CTNNA1, CTNNB1, CTSL, CUL4B, CXCL8, CXCR4, CYLD, DAG1, DCLRE1C, DCTN1, DKC1, DLD, DLL4, DNMT3A, DOCK8, DYNC2H1, EDN1, EDNRA, EGF, EGFR, ELANE, ELN, EP300, EPO, ERCC1, ERCC2, ERCC3, ERCC4, ERCC5, ERCC8, EXT1, EYA1, EZH2, F2, F3, FAS, FASLG, FBN1, FGA, FGF2, FGFR3, FLNA, FLT3, FN1, FOXP3, GALC, GATA3, GATA4, GH1, GLA, GLB1, GLI1, GNS, GP1BA, GPC3, GPC4, GPC5, GSN, HDAC4, HLA-A, HLA-B, HLA-DQA1, HLA-DQB1, HLA-DRB1, HP, HRAS, HSPG2, IFNG, IFT140, IFT172, IFT27, IFT57, IFT74, IFT80, IGF1, IGF2, IGFBP3, IKBKG, IL10, IL12RB2, IL13, IL17A, IL18, IL1A, IL1B, IL1R1, IL2, IL2RA, IL2RG, IL4, IL4R, IL6, IL7R, INPP5E, INS, INSR, INVS, ITGA3, JAG1, JAK1, JAK2, KIRREL1, KIT, KITLG, KMT2C, KMT2D, KRAS, LAMA1, LAMA5, LAMB2, LEP, LEPR, LIFR, LIG4, LPL, LRP2, LRPPRC, MAF, MAGI2, MAP3K1, MAPK1, MAPT, MDM2, MIF, MKKS, MKS1, MLXIPL, MME, MMP1, MMP14, MMP2, MMP9, MPO, MPZ, MT-ATP6, MT-CO1, MT-CO2, MT-CO3, MT-CYB, MT-ND1, MT-ND2, MT-ND3, MT-ND4, MT-ND5, MT-ND6, MTOR, NCK1, NCK2, NDUFA10, NDUFA13, NDUFAF5, NDUFS1, NDUFS2, NDUFS3, NDUFS4, NDUFS7, NDUFS8, NDUFV1, NF1, NFKB2, NFKBIA, NKX2-5, NLRC4, NLRP3, NOD2, NOS1, NOS3, NOTCH1, NOTCH2, NOTCH3, NPHP1, NPHP3, NPHP4, NPHS1, NPHS2, NR3C1, NR5A1, NRAS, NUP107, NUP93, OCRL, OSGEP, PDGFRB, PIK3C2A, PIK3CA, PIK3CD, PIK3R2, PLAT, PLCG2, PLG, POLD1, POLE, POLG, POLG2, POMC, PON1, PPARGC1A, PRKAG2, PRKCD, PRL, PSMB8, PSTPIP1, PTEN, PTGS2, PTPN11, RASA1, RBPJ, RETN, RPGR, RPGRIP1L, RUNX2, SAA1, SCO1, SCO2, SDHA, SDHB, SDHC, SDHD, SERPINA1, SERPINC1, SERPINE1, SHH, SMAD1, SMAD3, SMAD4, SMARCA4, SMPD1, SOD1, SOD2, SOX9, SPP1, SPTAN1, STAT3, STAT4, STAT5B, SUCLA2, SUCLG1, SURF1, TBX5, TET2, TF, TFRC, TGFB1, TLR4, TMEM67, TNF, TNFRSF1A, TNNI3, TP53, TP53RK, TP63, TSC2, TTC21B, TTC8, TTN, TTR, USP7, UVSSA, VEGFA, VLDLR, VWF, WAS, WASL, WDR19, WDR35, WIPF1, WRN, WT1, XIAP, ZAP70, ZFPM2

Column: 210_2025_3925_MOESM3_ESM.xlsx-ppi_string_interactions_Nim-Targets
Genes (471): A2M, ABCB1, ABL1, ACE, ACTB, ACTN4, ADAMTS13, ADIPOQ, AFP, AGRN, AGT, AGTR1, AHI1, AHSG, AIRE, AKT1, AKT3, ALB, ALK, ALMS1, ALOX5, ANLN, APOA1, APOB, APOE, APOH, APOL1, APTX, ARHGAP24, ARHGDIA, ARL13B, ARL6, ASAH1, ATM, AXIN2, B2M, BAP1, BARD1, BBIP1, BBS1, BBS10, BBS12, BBS2, BBS4, BBS5, BBS7, BBS9, BMP4, BRAF, BRCA1, BRCA2, C1S, C3, C4A, CASP10, CASP8, CASR, CC2D2A, CCL2, CCND1, CCND2, CCNH, CD151, CD2, CD2AP, CD4, CD40, CD40LG, CD46, CD79A, CD80, CDC42, CDH3, CDK4, CDKN1A, CDKN1B, CDKN1C, CDKN2A, CEP290, CERS3, CETP, CFB, CFC1, CFH, CFHR1, CFHR2, CFHR3, CFHR5, CFI, CFL1, CFTR, CGA, CHD4, CLCF1, CLCN5, CLU, CMIP, COL1A1, COL1A2, COL4A1, COL4A2, COL4A3, COL4A4, COL4A5, COL4A6, COL5A1, COL5A2, COX10, COX15, CP, CREBBP, CRP, CSF3, CTLA4, CTNNA1, CTNNB1, CTSL, CUBN, CUL4B, CXCL8, CXCR4, CYLD, DAG1, DCLRE1C, DCTN1, DES, DKC1, DLD, DLL4, DNAH8, DNMT3A, DOCK8, DYNC2H1, DYNC2I1, ECE1, EDN1, EDNRA, EDNRB, EGF, EGFR, ELANE, ELN, ENG, EP300, EPO, ERCC1, ERCC2, ERCC3, ERCC4, ERCC5, ERCC6, ERCC8, ERF, EVC, EVC2, EXT1, EYA1, EZH2, F2, F3, F5, FAS, FASLG, FAT1, FBN1, FCN3, FGA, FGF10, FGF2, FGFR3, FLNA, FLT3, FN1, FOXP3, FOXRED1, GALC, GALNS, GATA2, GATA3, GATA4, GH1, GLA, GLB1, GLI1, GNS, GON7, GP1BA, GP1BB, GP9, GPC3, GPC4, GPC5, GPT, GREM1, GSN, GUSB, H1-4, HDAC4, HFE, HLA-A, HLA-B, HLA-DQA1, HLA-DQB1, HLA-DRB1, HP, HRAS, HSPG2, IFNG, IFT140, IFT172, IFT27, IFT43, IFT56, IFT57, IFT74, IFT80, IGF1, IGF2, IGFBP3, IKBKG, IL10, IL12RB2, IL13, IL17A, IL18, IL1A, IL1B, IL1R1, IL1RN, IL2, IL2RA, IL2RG, IL4, IL4R, IL6, IL7R, INF2, INPP5E, INS, INSR, INVS, IQCB1, ITGA3, ITSN2, JAG1, JAK1, JAK2, KANK1, KIF7, KIRREL1, KIT, KITLG, KMT2C, KMT2D, KRAS, LAGE3, LAMA1, LAMA5, LAMB2, LCAT, LEP, LEPR, LIFR, LIG4, LIPC, LMNA, LPL, LRP2, LRPPRC, LZTFL1, MAF, MAGI2, MAP3K1, MAPK1, MAPT, MDM2, MED12, MEFV, MIF, MKKS, MKS1, MLXIPL, MME, MMP1, MMP14, MMP2, MMP9, MPO, MPZ, MT-ATP6, MT-ATP8, MT-CO1, MT-CO2, MT-CO3, MT-CYB, MT-ND1, MT-ND2, MT-ND3, MT-ND4, MT-ND5, MT-ND6, MTOR, MYH9, NCK1, NCK2, NDUFA10, NDUFA13, NDUFAF2, NDUFAF5, NDUFAF6, NDUFB11, NDUFS1, NDUFS2, NDUFS3, NDUFS4, NDUFS7, NDUFS8, NDUFV1, NECTIN1, NF1, NFKB2, NFKBIA, NKX2-5, NLRC4, NLRP3, NOD2, NOS1, NOS1AP, NOS3, NOTCH1, NOTCH2, NOTCH3, NPHP1, NPHP3, NPHP4, NPHS1, NPHS2, NPPA, NR0B1, NR3C1, NR5A1, NRAS, NSD2, NUP107, NUP133, NUP160, NUP205, NUP37, NUP85, NUP93, OCRL, OFD1, OSGEP, PAX2, PDGFRB, PIK3C2A, PIK3CA, PIK3CD, PIK3R2, PKD1, PLA2G7, PLAT, PLCE1, PLCG2, PLG, PMP22, POLD1, POLE, POLG, POLG2, POMC, PON1, PPARGC1A, PRKAG2, PRKCD, PRL, PSMB8, PSTPIP1, PTEN, PTGS2, PTPN11, PTPRO, RAD51D, RASA1, RBP4, RBPJ, REN, RETN, RFXANK, RPGR, RPGRIP1, RPGRIP1L, RUNX2, RYR1, SAA1, SAMHD1, SCO1, SCO2, SDHA, SDHAF2, SDHB, SDHC, SDHD, SERPINA1, SERPINC1, SERPINE1, SHH, SIX5, SMAD1, SMAD3, SMAD4, SMARCA2, SMARCA4, SMARCAL1, SMPD1, SOD1, SOD2, SOX4, SOX9, SPP1, SPTAN1, STAT3, STAT4, STAT5B, SUCLA2, SUCLG1, SURF1, SYNPO, TAP2, TBX5, TCTN2, TET2, TF, TFRC, TGFB1, THBD, TLR4, TMEM216, TMEM231, TMEM67, TNF, TNFRSF1A, TNNI3, TP53, TP53RK, TP63, TPRKB, TRPC6, TSC2, TTC21B, TTC8, TTN, TTR, USP7, UVSSA, VEGFA, VLDLR, VWF, WAS, WASL, WDR19, WDR35, WIPF1, WRN, WT1, WWOX, XIAP, YRDC, ZAP70, ZDHHC9, ZFPM2

Column: 210_2025_3925_MOESM6_ESM.xlsx-TargetsPathway-Genes
Genes (395): A2M, ABCB1, ABL1, ACE, ACTB, ACTN4, ADA, ADIPOQ, AFP, AGRN, AGT, AGTR1, AIRE, AKT1, AKT3, ALDH3A2, ALK, ALOX5, APOA1, APOB, APOE, APOH, APOL1, ARHGDIA, ARSB, ARSG, ASAH1, ATM, ATP6V0A2, AVPR2, AXIN2, B2M, BIVM-ERCC5, BMP4, BRAF, BRCA1, BRCA2, C1S, C3, C4A, CARD14, CASP10, CASP8, CASR, CCL13, CCL2, CCND1, CCND2, CCNH, CCR6, CD2, CD27, CD2AP, CD4, CD40, CD40LG, CD46, CD79A, CD80, CDC42, CDH3, CDK4, CDKN1A, CDKN1B, CDKN1C, CDKN2A, CERS3, CETP, CFB, CFH, CFHR1, CFHR2, CFHR3, CFHR5, CFI, CFL1, CFTR, CGA, CHD4, CLCF1, CLCN5, CLDN14, CLU, COL1A1, COL1A2, COL4A1, COL4A2, COL4A3, COL4A4, COL4A5, COL4A6, COL5A1, COL5A2, COL7A1, COX10, COX15, CRB2, CREBBP, CSF3, CTLA4, CTNNA1, CTNNB1, CTNS, CTSL, CUBN, CUL4B, CXCL8, CXCR4, CYLD, DAG1, DCLRE1C, DCTN1, DES, DGKE, DICER1, DLD, DLL4, DNAH8, DNMT3A, DYNC2H1, EDAR, EDN1, EDNRB, EGF, EGFR, ELANE, ELN, EP300, EPO, ERCC1, ERCC2, ERCC3, ERCC4, ERCC5, ERCC6, ERCC8, EVC, EVC2, EYA1, EZH2, F2, F3, F5, FAS, FASLG, FBN1, FGA, FGF10, FGF2, FGFR3, FLNA, FLT3, FN1, FOXP3, GALC, GALNS, GATA3, GATA4, GH1, GLA, GLB1, GLI1, GNRH1, GNS, GP1BA, GP1BB, GP9, GPC3, GREM1, GSN, GUSB, H2AC18, HDAC4, HGSNAT, HLA-A, HLA-B, HLA-DQA1, HLA-DQB1, HLA-DRB1, HRAS, HSD11B2, HSPG2, IDH1, IDH2, IDS, IDUA, IFIH1, IFNG, IFT57, IGF1, IGF2, IGFBP3, IKBKG, IL10, IL12RB2, IL13, IL17A, IL18, IL1A, IL1B, IL1R1, IL1RN, IL2, IL2RA, IL2RG, IL4, IL4R, IL6, IL7R, INS, INSR, ITGA3, JAG1, JAK1, JAK2, KCNJ1, KIF7, KIT, KITLG, KMT2D, KRAS, LAMA1, LAMA5, LAMB2, LCAT, LEP, LEPR, LIFR, LIPC, LMNA, LPL, LRP2, MAF, MAGI2, MAP3K1, MAPK1, MAPT, MDM2, MED12, MEFV, MLXIPL, MMACHC, MME, MMP1, MMP14, MMP2, MMP9, MPO, MPZ, MSR1, MSX1, MT-CO2, MTHFR, MTOR, MYH9, MYO1E, NAGLU, NCK1, NCK2, NDUFA10, NDUFA13, NDUFAF2, NDUFAF5, NDUFAF6, NDUFB11, NDUFS1, NDUFS2, NDUFS3, NDUFS4, NDUFS7, NDUFS8, NDUFV1, NECTIN1, NF1, NFKB2, NFKBIA, NLRC4, NLRP12, NLRP3, NOD2, NOS1, NOS3, NOTCH1, NOTCH2, NOTCH3, NPPA, NR5A1, NRAS, NSD2, NUP107, NUP133, NUP160, NUP205, NUP37, NUP85, NUP93, PDGFRB, PIK3C2A, PIK3CA, PIK3CD, PIK3R2, PLA2G6, PLAT, PLCE1, PLCG2, PLG, PODXL, POLD1, POLE, POMC, PPARGC1A, PRKAG2, PRKCD, PRL, PSTPIP1, PTEN, PTGS2, PTPN11, RAG1, RAG2, RASA1, RBPJ, REN, RFXANK, RUNX2, RYR1, SAMHD1, SCARB2, SCNN1A, SCNN1B, SCNN1G, SCO2, SDHA, SDHB, SDHC, SDHD, SERPINA1, SERPINC1, SERPINE1, SGPL1, SGSH, SHH, SLC17A5, SLC19A3, SLC2A2, SLC6A3, SMAD1, SMAD3, SMAD4, SMARCA2, SMARCA4, SMPD1, SNAP29, SOAT2, SOD1, SOD2, SPP1, SPTAN1, STAR, STAT3, STAT4, STAT5B, SUCLA2, SUCLG1, TAP2, TF, TFRC, TGFB1, TH, THBD, TLR4, TNF, TNFRSF1A, TNNI3, TNXB, TP53, TP63, TRPC6, TSC2, TTN, U2AF1, USP7, VEGFA, VLDLR, VPS33A, VWF, WAS, WASL, WIPF1, WNT10A, WT1, WTIP, XIAP, ZAP70, ZFPM2

Column: 210_2025_3925_MOESM6_ESM.xlsx-Sheet1-Genes
Genes (5): AKT1, CASP8, MAPK1, TNF, TP53

Column: 210_2025_3925_MOESM7_ESM.xlsx-Sheet2-Targets; 210_2025_3925_MOESM7_ESM.xlsx-Sheet1-Targets
Genes (194): ABCC3, ABHD12B, ACTB, ADAM23, ADK, ADM, AKR1B10, AKR1C1, AKR1C2, AKT1, ALB, ALS2, AMPD3, ARHGAP23, ATF3, ATP11A, BACH1, BAX, BCAP29, BCL2, BID, BIRC2, BIRC3, CASP1, CASP3, CASP8, CCDC34, CCL20, CCL3, CCL4, CCL5, CCN2, CD274, CD83, CD86, CDC25B, CDKN1A, CES1, CLEC4A, CLK2, CNOT2, COL7A1, CREB1, CREM, CRIM1, CRKL, CXCL1, CXCL14, CXCL8, CXCR1, CYCS, CYP1A1, CYP2A6, CYP7A1, DDIT3, DDIT4, DIABLO, DMTN, DNAJB4, DNMT3B, DUSP1, DUSP6, DYNLRB1, EAF2, EGR1, EIF3A, EPAS1, F2RL1, FABP4, FCGR2B, FCGR2C, FGFR2, FMO5, FOS, FTH1, FTL, FZD2, G6PD, GCLC, GCLM, GLRX, GPR21, GPX2, GSR, GSTP1, H4C1, HBB, HFE, HMOX1, HNRNPK, HPRT1, HSP90AA1, HSPA1B, HSPA6, HSPA8, HSPH1, HTATIP2, HTRA2, ICAM1, IFI27, IFI44L, IL16, IL18, IL1A, IL1B, IL7R, INSIG1, ITGA11, JUN, JUND, KEAP1, LHFPL6, LMCD1, LMNA, LRP12, LTA, MAGIX, MAP2K2, MAPK1, MAPK14, MAPK3, MAPK8, MAPKAPK5, MARK4, MCL1, MDM2, MMP2, MMP3, MX1, MYC, NBPF10, NCF1, NFE2L2, NFKB1, NINL, NOTCH3, NQO1, PANX2, PARP1, PDE3B, PHLDA2, PIR, PKM, PLAU, PMAIP1, POR, PPBP, PPFIBP1, PPP1R10, PRDM5, PTGS2, RELA, RTN4RL1, SEL1L3, SERPINB3, SERPINE1, SGCD, SLC14A1, SLC1A2, SLC26A7, SLC2A13, SLC35D2, SLC7A11, SLC8A1, SMAD2, SNX24, SQSTM1, SRSF11, SRXN1, STAU2, STK24, SUFU, SYNE2, TBXA2R, TGFB1, TGFB1I1, THNSL2, TLR4, TNF, TNFRSF21, TNNT2, TP53, TRIM16, TRPA1, TTN, TXNRD1, UBE2D1, UGP2, UNG, XIAP, ZDHHC21, ZNF442, ZNF506, ZNF639

Column: 210_2025_3925_MOESM7_ESM.xlsx-CID_637511_ctdchemicalgene-genesymbol
Genes (275): ABCC3, ABHD12B, ACTA2, ACTB, ADAM23, ADK, ADM, AGER, AKR1B10, AKR1C1, AKR1C2, AKT1, ALB, ALS2, AMPD3, ARHGAP23, ATF3, ATP11A, B2M, BACH1, BAX, BCAP29, BCL2, BID, BIRC2, BIRC3, BUB3, CASP1, CASP3, CASP8, CASP9, CAT, CBX3, CCDC34, CCL20, CCL22, CCL3, CCL4, CCL5, CCN2, CCND1, CD274, CD80, CD83, CD86, CDC25B, CDKN1A, CEBPA, CES1, CHUK, CLEC4A, CLK2, CNOT2, COL7A1, CORO7, CREB1, CREM, CRIM1, CRKL, CTDP1, CXCL1, CXCL10, CXCL14, CXCL8, CXCR1, CXCR4, CYCS, CYP1A1, CYP2A6, CYP7A1, DDIT3, DDIT4, DDX1, DIABLO, DMTN, DNAJB4, DNMT3B, DUSP1, DUSP3, DUSP6, DYNLRB1, EAF2, EGR1, EIF3A, EPAS1, F2RL1, FABP4, FAS, FCGR2B, FCGR2C, FGFR2, FMO5, FN1, FOS, FTH1, FTL, FZD2, G6PD, GCLC, GCLM, GLRX, GPR21, GPX1, GPX2, GPX5, GPX6, GPX7, GSK3B, GSR, GSTA4, GSTM1, GSTP1, GSTT1, H4C1, HBB, HES1, HFE, HMGB1, HMOX1, HNRNPK, HPRT1, HSP90AA1, HSPA1B, HSPA6, HSPA8, HSPH1, HTATIP2, HTRA2, ICAM1, IFI27, IFI44L, IFNB1, IFNG, IKBKB, IL10, IL12A, IL12B, IL16, IL18, IL1A, IL1B, IL6, IL7R, INSIG1, IRF3, ITGA11, JAK1, JAK2, JUN, JUND, KEAP1, LHFPL6, LMCD1, LMNA, LPL, LRP12, LTA, MAGIX, MAP2K2, MAP3K14, MAPK1, MAPK14, MAPK3, MAPK8, MAPK9, MAPKAPK5, MARK4, MCL1, MDM2, MIF, MMP2, MMP3, MPO, MX1, MYC, MYD88, MYH9, NBPF10, NCF1, NFE2L2, NFKB1, NFKBIA, NINL, NOS2, NOTCH3, NQO1, NRF1, NUBP2, PANX2, PARP1, PCK1, PDE3B, PDE6C, PDK1, PHLDA2, PIR, PKLR, PKM, PLAU, PMAIP1, POR, PPARG, PPBP, PPFIBP1, PPP1R10, PRDM5, PRSS2, PTGR1, PTGS2, PTPN1, RAC1, RBP4, RELA, RTN4RL1, SCD, SEL1L3, SERPINB3, SERPINE1, SGCD, SLC14A1, SLC15A1, SLC1A2, SLC26A7, SLC2A1, SLC2A13, SLC2A4, SLC35D2, SLC7A11, SLC8A1, SMAD2, SNCA, SNX24, SOCS3, SOD2, SQSTM1, SREBF1, SRSF11, SRXN1, STAT3, STAU2, STK24, SUFU, SURF4, SYNE2, TBXA2R, TGFB1, TGFB1I1, TH, THNSL2, TLR3, TLR4, TNF, TNFRSF21, TNNT2, TP53, TRAF6, TRIM16, TRPA1, TRPV1, TRPV3, TRPV4, TTN, TXNRD1, TXNRD2, UBE2D1, UGP2, UGT8, UNG, VCAM1, XDH, XIAP, ZDHHC21, ZNF442, ZNF506, ZNF639
